Paper: PMC11343403
Gene lists read by software from the paper's tables and supplementary files (Rummagene). Names were converted to human gene symbols, whatever the organism studied; row order is not kept.

Column: pone.0305962.s003.pdf-0-Unnamed_0
Genes (44): AIM2 CCL8 CCR4 CEACAM1 CMPK2 CXCL10 CXCL11 ENPP2 EPHA7 EPSTI1 ETV7 GBP1 GBP5 HERC5 HERC6 IFI27 IFI44 IFI44L IFIT1 IFIT2 IFIT3 IFIT5 IFITM1 IFNB1 IFNL1 ISG15 ISG20 KDM6A LAG3 OAS2 OAS3 OASL OTOF P3H2 PLAAT2 PTCHD4 RIGI SEPTIN4 SLIT2 TMCC3 TNFSF15 TRIM22 TRIM31 USP18

Column: pone.0305962.s005.pdf-0-Top_Upregulated_genes-_Untreated_vs_VB-85680
Genes (27): CMPK2 DDX60 EGR1 EIF2AK2 EPSTI1 HELZ2 HERC6 IFI44 IFI44L IFIT1 IFIT3 IFIT5 IRF7 OAS1 OAS2 OAS3 PARP14 PARP9 RNF213 RSAD2 SAMD9 SAMD9L SIGLEC1 SP110 STAT1 TRIM22 USP18

Column: pone.0305962.s005.pdf-0-Unnamed_0
Genes (27): CMPK2 DDX60 EIF2AK2 EPSTI1 HELZ2 HERC6 IFI44 IFI44L IFIT1 IFIT3 IFIT5 IRF7 OAS1 OAS2 OAS3 PARP14 PARP9 RIGI RNF213 RSAD2 SAMD9 SAMD9L SIGLEC1 SP110 STAT1 TRIM22 USP18
